Gene lists read by software from the paper's tables and supplementary files (Rummagene). Names were converted to human gene symbols, whatever the organism studied; row order is not kept.

Genes (8): CGAS, IFI16, MAVS, MYD88, NONO, PQBP1, STING1, TREX1
Column: mbio.00348-24.nxml-TABLE_1-Target

Genes (5): CXCL10, IFIT2, ISG15, MX1, SIGLEC1
Column: mbio.00348-24.nxml-TABLE_2-Target

Paper: PMC11077976
